Gene lists read by software from the paper's tables and supplementary files (Rummagene). Names were converted to human gene symbols, whatever the organism studied; row order is not kept.

Genes (7): DLX1, DLX2, DLX3, DLX4, DLX5, DLX6, GAD1
Column: v1.xml-Table_1-Closest_gene

Paper: PMC3088769
